Paper: PMC8712874
Source: Rummagene, which extracts columns of genes from supplementary tables. Genes are given as human symbols even where the study used another organism, and not in the table's order.

Column: Table7.XLSX-Table_S7_cox1_table-Gena_name
Caption: Click here for additional data file
Genes (151): ACTBL2, ADH1C, AKNAD1, ALDH1A1, ALDH3A1, AMIGO2, ANKRD1, AREG, ARHGAP4, ARHGEF26, ARK2C, B3GALT5, BLK, C10orf105, C20orf141, CA2, CACNA1B, CAPN13, CAPN9, CBS, CCBE1, CCDC8, CCL25, CCNA1, CCR3, CD19, CD79A, CD8B2, CLDN3, CNR1, COL9A2, CPA4, CSF2, CYP26A1, CYP26B1, CYP27A1, CYP2A6, CYP2E1, DERL3, DLGAP1, DLX1, DLX2, DLX6, DOC2B, ELN, EPHX3, F2RL1, FAM171A1, FAM3B, FGF5, FOXA2, FOXJ1, FTCD, GALNT5, GATM, GCHFR, GLB1L2, GLS2, HIF3A, HLF, HNF1A, IFI6, IGFBPL1, IGSF10, IL1A, IL20, IL33R, IL34, INA, INSM1, IRX6, ISL1, KANK4, KATNAL2, KCNH4, KLK5, KRT19, KRTAP2-3, LHFPL7, LIPK, LMX1B, LRRN1, MGAT3, MMP10, MS4A1, MUC4, MYH14, MYO3A, NAV3, NKX2-3, NKX2-4, NPTXR, NR5A1, NT5E, NTRK2, OTX2, PAEP, PBX1, PCLO, PLA2G2D, PLAAT5, PLD5, PLPPR5, PNOC, POU4F1, PPBP, PPP4R4, PSG6, PSG9, PSORS1C1, PYDC1, RBM11, RNF183, SALL3, SAMD12, SBK1, SELENBP1, SELP, SERPINB7, SH2D5, SH3TC2, SHISA8, SLC31A2, SLC44A4, SLC60A1, SLC6A11, SLITRK5, SLITRK6, SNX31, SOSTDC1, SOWAHA, SOX2, SOX21, SPDYC, STRA8, SVIP, TENM2, TH, TM4SF19, TMEM178B, TMEM35A, TNFRSF17, TRIML2, TTC6, UGT1A6, UGT1A7, VEGFC, VTCN1, WNK3, WNT7A, ZNF541

Column: Table1.XLSX-Table_S1_Group_OS_DEGs-Gene_name
Caption: Click here for additional data file
Genes (623): ABCA13, ABCA3, ACP7, ACTBL2, ADAM22, ADAMTS15, ADAMTS18, ADAMTS19, ADGRF4, ADH1C, ADRA2B, AFF2, AFF3, AGR3, AJAP1, AKNAD1, ALDH1A1, ALDH3A1, ALKAL2, ALPP, ALX3, AMIGO2, AMTN, ANKRD1, ANKRD34B, AQP10, AREG, ARHGAP4, ARHGEF26, ARK2C, ARL14, ARNT2, ARSI, ATP13A5, B3GALT5, BCL2L2-PABPN1, BEND4, BEND5, BEX2, BEX5, BLK, BMP3, BNC1, BPIFC, BRSK2, C10orf105, C19orf81, C1orf167, C20orf141, C4orf51, C6orf141, CA2, CACNA1B, CALHM1, CAPN13, CAPN9, CARD18, CASP14, CAV1, CBLN1, CBS, CCBE1, CCDC154, CCDC74A, CCDC74B, CCDC8, CCL19, CCL25, CCNA1, CCR3, CCSER1, CD19, CD274, CD79A, CD8B2, CDA, CDKN2B, CDO1, CDSN, CEL, CELA1, CFAP91, CGB8, CHDH, CHIT1, CHST4, CHST8, CIBAR2, CILP2, CLCA2, CLDN17, CLDN24, CLDN3, CLEC2L, CLGN, CNGB1, CNNM1, CNR1, CNTN4, CNTNAP3, COCH, COL17A1, COL19A1, COL4A6, COL9A2, COLEC11, COMP, CP, CPA1, CPA4, CR2, CRABP1, CRB2, CRCT1, CREG2, CRTAC1, CRYBA2, CSF2, CSMD1, CSMD3, CSPG4, CXCL11, CXCR1, CYP11A1, CYP1B1, CYP26A1, CYP26B1, CYP26C1, CYP27A1, CYP27B1, CYP27C1, CYP2A6, CYP2E1, CYP2W1, CYP39A1, DDC, DDX25, DDX60, DEFB4A, DERL3, DEUP1, DIPK1C, DLGAP1, DLX1, DLX2, DLX6, DMKN, DMRTA2, DNAH11, DNAJB13, DOC2B, DPEP1, DPT, DSC1, DSCAM, DSG1, ELAVL2, ELFN2, ELN, EN1, ENDOU, ENPP5, ENPP6, ENTREP2, EPGN, EPHA10, EPHX3, EPYC, EREG, ERN2, EYA2, F2RL1, F3, FABP4, FABP5, FADS2, FAM171A1, FAM184B, FAM25A, FAM25C, FAM3B, FAM90A1, FBP1, FCAMR, FER1L6, FGF14, FGF5, FGFBP2, FLRT2, FLRT3, FMR1NB, FOLR3, FOXA2, FOXA3, FOXC2, FOXD3, FOXJ1, FRMD1, FRMPD1, FTCD, GABRB3, GABRG3, GALNT5, GALNT6, GATM, GCHFR, GCOM1, GDPD2, GFRA3, GJB2, GJB6, GLB1L2, GLS2, GOLGA7B, GPC3, GPR149, GPR15LG, GPR27, GPR39, GPR63, GPR78, GRIN2A, GRM7, GSDMA, GSDMC, GSTA1, GSTM2, HAAO, HAPLN2, HCAR1, HEPHL1, HIF3A, HLF, HMSD, HMX2, HNF1A, HORMAD1, HOXC11, HOXC13, HPDL, HS3ST3A1, HS3ST4, HS3ST6, HTR7, HTRA4, IFI6, IFIT1, IFNA1, IFNE, IFNK, IGFBPL1, IGFL1, IGFL2, IGFN1, IGLL5, IGSF10, IL17REL, IL1A, IL20, IL24, IL31RA, IL33R, IL34, IL36G, IL38, INA, INSM1, IRS4, IRX6, ISG15, ISL1, ISM2, ISYNA1, ITGBL1, JPH2, KANK4, KASH5, KATNAL2, KCNA2, KCNB2, KCNG3, KCNH4, KCNH8, KCNJ10, KCNK10, KCTD19, KEL, KLHDC9, KLK5, KLK7, KLK8, KLK9, KPLCE, KPRP, KRT1, KRT14, KRT16, KRT19, KRT25, KRT37, KRT6B, KRT6C, KRT75, KRT76, KRT82, KRT84, KRTAP2-3, KRTCAP3, KRTDAP, KSR2, LAMA3, LCE1A, LCE1D, LCE1E, LCE1F, LCE2D, LCE3D, LCE3E, LCE6A, LCT, LEFTY2, LGALS9B, LGALS9C, LHFPL7, LHX1, LIPG, LIPK, LMO3, LMX1B, LONRF2, LRRN1, M1AP, MAP7D2, METTL24, MFAP4, MGAT3, MIA, MIOX, MLIP, MLXIPL, MMP10, MMP13, MN1, MORN3, MPPED1, MPPED2, MRAP2, MROH2A, MS4A1, MSI1, MT3, MUC4, MUCL1, MYB, MYH14, MYO3A, MYO3B, MYOC, MYOM3, MYPN, MZB1, NAV3, NEFL, NELL1, NEU2, NEXMIF, NFE2, NGF, NIPAL4, NKX2-3, NKX2-4, NKX3-2, NLGN1, NLRP10, NMUR1, NOBOX, NOS2, NOX5, NPPC, NPTXR, NPW, NPY4R, NR1I2, NR3C2, NR5A1, NRXN1, NRXN3, NSG1, NT5E, NTRK2, NTS, NUDT10, NUP210, NUPR2, NWD2, OCA2, ODAPH, OGN, OMD, OR2L13, OR2L2, OTX2, OXER1, PADI1, PAEP, PAQR5, PARM1, PBX1, PCDH19, PCDH7, PCDHB1, PCDHB6, PCDHGA10, PCDHGC5, PCLO, PCP2, PCYT1B, PDCD1LG2, PDE6B, PDIA2, PDZRN4, PENK, PI16, PKDCC, PLA2G2D, PLA2G2F, PLA2G4D, PLA2G4E, PLAAT1, PLAAT5, PLAC8, PLD5, PLEKHG4, PLPPR5, PNCK, PNLIPRP3, PNMA3, PNOC, PNPLA1, PODXL2, POMC, POPDC3, POU3F1, POU3F3, POU4F1, PPBP, PPP1R1B, PPP2R2C, PPP4R4, PRDM13, PRELP, PRND, PRR18, PRR9, PRRG3, PRSS21, PRSS50, PSG6, PSG9, PSORS1C1, PTGER1, PTH2R, PTHLH, PTX4, PXYLP1, PYDC1, RAET1E, RAET1G, RBM11, RBP4, RGS20, RHBDL3, RIMKLA, RIPPLY2, RIPPLY3, RNASE7, RNF183, RNF222, RNF223, RNFT2, ROBO2, RP1, RPE65, RPL17-C18orf32, RPS6KA6, RSPH14, RSPH6A, S100A12, SACK1A, SALL3, SAMD12, SBK1, SCUBE2, SDR9C7, SELENBP1, SELP, SERPINB3, SERPINB4, SERPINB7, SERPINE2, SFRP4, SH2D5, SH3TC2, SHANK2, SHH, SHISA3, SHISA8, SHISAL1, SIGLEC11, SIK1, SLC10A6, SLC16A8, SLC1A7, SLC22A3, SLC26A5, SLC30A3, SLC31A2, SLC39A2, SLC44A4, SLC5A5, SLC60A1, SLC6A11, SLC6A2, SLC9A2, SLC9A4, SLCO1A2, SLCO4C1, SLITRK5, SLITRK6, SMIM10L2A, SNX31, SOSTDC1, SOWAHA, SOX14, SOX15, SOX2, SOX21, SPATA21, SPDYC, SPIB, SPINK6, SPTLC3, ST6GAL2, STAG3, STK33, STOX1, STRA8, STXBP6, SULT4A1, SV2B, SVIP, SVOPL, SYCP2, SYNE4, SYT16, TBX5, TCERG1L, TCF15, TCIM, TCP11, TDRD5, TENM1, TENM2, TENT5B, TEX15, TEX29, TEX55, TH, THSD1, TIMP3, TLL1, TLX3, TM4SF19, TMEM151B, TMEM154, TMEM178B, TMEM200C, TMEM238L, TMEM35A, TMEM92, TMSB15A, TNFRSF17, TRIML1, TRIML2, TRPV3, TSPAN10, TSPOAP1, TTC6, TTLL11, UCHL1, UGT1A6, UGT1A7, UGT8, UMODL1, USP2, VCAM1, VEGFC, VIL1, VTCN1, VWDE, WDR49, WFDC12, WFDC2, WNK2, WNK3, WNT1, WNT7A, WSCD2, XAF1, XKR4, YBX2, ZBED2, ZDHHC2, ZIC4, ZNF157, ZNF280B, ZNF385C, ZNF541, ZNF711, ZNF860, ZNF879, ZNF883, ZPLD1

Column: Table8.XLSX-Table_S8_LASSO_RESULTS_COEFFICI-Gene_name
Caption: Click here for additional data file
Genes (15): ANKRD1, ARK2C, CBS, COL9A2, CYP26A1, GCHFR, HLF, IL34, MYH14, NTRK2, PCLO, POU4F1, VEGFC, WNK3, ZNF541
